Gene lists read by software from the paper's tables and supplementary files (Rummagene). Names were converted to human gene symbols, whatever the organism studied; row order is not kept.

Genes (14): FGA MYH9 ADIPOQ APOA1 DSC3 FGB MBL2 AMBP SPTB TLN1 FGG CD163 ANXA1 ATRN
Column: ijms-25-12504.nxml-Table_1-Gene_Name

Paper: PMC11641473
